Source: Rummagene, which extracts columns of genes from supplementary tables. Genes are given as human symbols even where the study used another organism, and not in the table's order.

Genes (8): ABCG2, SLC28A1, SLC28A2, SLC28A3, SLC29A1, SLC29A2, SLC29A3, SLC29A4
Column: 40168_2023_1605_MOESM1_ESM.pdf-0-ENT2
Caption: and tissue of mice were extracted according to the manufacturer’s instruction (Sangon Biotech, no. SK**1**)  Additional file 1: Table S1. Primer sequence of genes in this work. Table S2. Fifteen differential genera in mice supplemented L. plantarum when compared with HNS mice. Table S3. Taxonomy of six microbes using NCBI Nucleotide BLAST analysis tool. Table S4. Three genes involved with nucleoside degradation in L. plantarum. Table S5. Annotated genes contributed to the nucleotide and nucleoside metabolism, which showed that no enzyme in L. plantarum enable to catalyze the transformation of guanine and hypoxanthine into xanthine and resultant urate. Table S6. Genes involved with purine permeation in L. plantarum. Table S7. Permeation for nucleobases in L. plantarum within 2 hours. Table S8. Solubility of nucleosides and nucleobases in water. Table S9. Nodes information in multi-omic network analysis given by Fig. 2A. Table S10. Edges information in multi-omic network analysis given by Fig. 2A. Table S11. Nodes information in multi-omic network analysis given by Fig. S3C. Table S12. Edges information in multi-omic network analysis given by Fig. 3C

Paper: PMC10354915
